Paper: PMC3766266 (part 96 of 105)
Gene lists read by software from the paper's tables and supplementary files (Rummagene). Names were converted to human gene symbols, whatever the organism studied; row order is not kept.

Column: 1476-4598-12-70-S6.xlsx-c2_all_v3_1_symbols_7ARACNE_FAe-Unnamed_638
Genes (82): ADAM10, AFF4, AGRP, ANOS1, ARHGAP22, AUH, BHLHE40, BLK, BTN3A1, CA4, CCDC9B, CCN1, CD24, CDC20, CDK9, CEBPG, CHMP4A, CHSY1, CORO6, CRAT, EDN2, EPS8L1, ERN2, FBLIM1, FOXK2, FUBP1, GATAD1, GEMIN6, GLIS2, GNS, GRIP2, HOXC4, HVCN1, HYLS1, IER3IP1, IFT54, LDLRAP1, LRRC71, LYN, LZTFL1, MEF2A, MRPL50, MTMR9, MUTYH, NDUFB2, NF2, NRM, NRP2, NUP155, ORC2, PARP1, PGAP4, PGR, PLXNC1, PNPLA2, POLE2, PPP3CA, PWP1, RAB40B, RGS1, RTL10, SCN5A, SEC23IP, SH3PXD2A, SMAD6, SNRPE, SRP54, STX16, TMEM37, TRMT1, TSNAX, TTLL7, TVP23A, UPF3B, UQCRQ, VGLL4, VSIR, VSTM2L, XPOT, ZNF556, ZNF688, ZNRF2

Column: 1476-4598-12-70-S6.xlsx-c2_all_v3_1_symbols_7ARACNE_FAe-Unnamed_639
Genes (82): ACOT13, ACTL6B, ADCY9, ANGPT1, ARHGDIB, ASMTL, BLM, BLVRB, C11orf52, CACNG1, CALML5, CARNS1, CBLB, CCDC85B, CD14, CD34, CDK5RAP3, CFAP251, CHST7, COL4A5, COX7B, CPEB3, CRACR2A, CRHBP, CYP1B1, DAPP1, DCTN6, DCTPP1, DTL, DUSP4, EFNB2, FANCG, FBXW11, FLNC, FRMD5, GPBP1, HNRNPF, IDS, ITGA4, ITPKB, KIF26A, LSM2, MAP3K14, MAZ, MED16, MFSD2A, MTMR14, MTRR, MYC, MYCBP, NEDD9, NHERF2, NSMAF, PEX3, PGD, PISD, POLRMT, PPP3CB, PPT1, PRPF40A, PTHLH, RGS2, RLIM, RRM2, SAR1A, SEC14L1, SELL, SLC15A2, SLC9A6, SYNGR4, SZRD1, TANK, TBX3, TM2D3, TMEM109, TSPAN13, YAF2, YWHAH, ZBTB38, ZHX3, ZMYND15, ZNF394

Column: 1476-4598-12-70-S6.xlsx-c2_all_v3_1_symbols_7ARACNE_FAe-Unnamed_640
Genes (82): ABI1, ACOT7, ACOX1, AP5S1, ARHGAP19, AXL, B2M, BATF2, BLOC1S5, CANX, CAPRIN2, CEP295, CEP41, CETN3, CHAC2, CHST8, COX5A, DDX24, DHX35, DUOX2, EIF3F, EPB41, ERRFI1, FABP5, FAH, FERMT2, FOXL2, G6PD, GRID1, GTF2IRD2, HIC1, HOXA9, IMPA1, KARS1, KCNMB4, KIF18B, LAMA1, LSM4, LURAP1L, MAB21L3, METTL1, MFAP3, MSLN, MSR1, NBPF1, NOD2, NUDCD1, ODF2, OGT, PABPC1, PABPC3, PDAP1, PDGFRA, PELP1, PHLPP1, PPP3R1, RBM8A, RECQL4, RGS4, RIGI, ROGDI, RPL3, SAC3D1, SOD1, SRPK2, SYT7, TBC1D19, TENT5C, TMF1, TOM1L2, TOX, TSC22D2, TSNAX, TSPOAP1, TTK, UBXN11, UGGT1, VPS13A, WDFY1, WDR13, WNT6, WSCD1

Column: 1476-4598-12-70-S6.xlsx-c2_all_v3_1_symbols_7ARACNE_FAe-Unnamed_641
Genes (81): ACKR5, ACTB, ADCY1, ADIG, ALPL, AOC3, ARGLU1, ASL, ATOSA, AXIN1, BBLN, CASP3, CD9, CDC42BPA, CPEB2, DCTPP1, DDX42, DLK2, DNAJB2, DNALI1, DUSP3, ENO1, ENOPH1, ERG28, ESPL1, EVC, FUT8, GIPC2, GPC5, GPR21, H2AC13, HK2, HLA-A, HS6ST2, HSP90AB1, IFIH1, IFRD1, IL1R1, IL2RB, JMJD6, LARGE1, LLGL1, LMAN1, LMNB1, LMO2, MOGS, MPV17, MRPL24, MUCL3, NDUFB10, NLGN2, NLK, NOL7, NUBP2, OAF, PIK3C2G, POLR1A, PPY, PREX2, PRKAG2, PSMD6, RGS7, RIMBP3, RSL1D1, SIX4, SLC10A6, SLC30A9, SLC3A2, SMAP2, SMDT1, SRD5A1, SRSF10, SRSF9, STAG2, STXBP5, TFDP1, TGFBR2, TRIM65, TSPAN6, VTN, ZEB2

Column: 1476-4598-12-70-S6.xlsx-c2_all_v3_1_symbols_7ARACNE_FAe-Unnamed_642
Genes (85): ACSL5, ADGRG1, ARID4B, ARLN, ATF5, AVPR2, BCL10, BET1, C11orf96, C1GALT1, CCDC28B, CD5, CDK18, CENPK, CEPT1, CHL1, DIMT1, DNAH3, ECSIT, EEF1A1, ERBB3, F2RL1, FAM241B, FOXQ1, FZR1, GNAI3, GPATCH3, HELLS, INSM2, JARID2, KIF13A, LAMTOR4, LEPROTL1, LTA4H, MAP2K7, MDH1, MDM2, MEF2A, MPO, NABP1, NCBP3, NEK3, NETO2, NGB, NKX6-1, NUCKS1, OTX2, PAGR1, PERP, PHF8, PHOSPHO2, POLK, PRKCI, PRR15L, PRRC2B, RAD51D, RBSN, RGS12, RMDN3, RPL35, SACK1A, SECISBP2L, SF3B3, SIAH2, SLC20A2, SLCO2A1, SMYD5, SOWAHB, SPEM2, TGM5, THOC6, TIMM10, TLK2, TPK1, TPP2, TRPV2, TSPAN31, TUBA4A, UBE2L6, UBE2T, UTP15, VPS33B, XPO5, XRCC3, ZNF623

Column: 1476-4598-12-70-S6.xlsx-c2_all_v3_1_symbols_7ARACNE_FAe-Unnamed_643
Genes (83): ABCB11, ACADSB, AGO4, ARL9, BATF3, C1D, CDK4, CDK8, CREB3, CRISPLD1, CSAG2, DACH2, DEGS1, DEXI, DIS3, ECI2, EDEM3, EVI5L, EVL, FAM25A, FBP1, FCHSD2, FGF11, FOXQ1, GEM, GEMIN6, GIPC1, GLUD1, HNRNPD, HS3ST6, HSPA9, IFI27L1, INO80B, KATNBL1, KCNMB4, KDELR1, KLF13, LDLR, LMOD1, LRATD1, MAP2K1, MAP2K4, MEAK7, MIGA1, MINDY1, MRPS15, MT1X, MUTYH, NASP, NIP7, NKX3-1, NR2F1, OAT, PABIR2, PCGF3, PGM3, POU6F1, PRSS33, PTGER3, PTPRC, RBBP6, RHO, RNF19A, RPP30, S100A2, SCUBE3, SEC22A, SLC25A44, SLC38A1, SMIM14, SREBF1, SRM, TBL2, TECR, TMEM106C, TMEM208, TP53I3, UACA, UAP1, WDR45B, ZIC1, ZNF263, ZNF689

Column: 1476-4598-12-70-S6.xlsx-c2_all_v3_1_symbols_7ARACNE_FAe-Unnamed_644
Genes (82): ABCA13, ABCA5, ACAD8, ACIN1, AKAP10, AKNA, ALDH4A1, ALDH5A1, ANKRD13A, ARSK, BRD1, CABP4, CARD9, CASQ1, CCNC, CD37, CDCA7L, CDH13, CDK19, CEBPA, CHAF1A, CHRNB1, CLCN5, CLK4, DAZAP1, FBN1, FBXL14, FMNL2, GABPB2, GPRASP1, HAPSTR1, HEY2, HGF, IDH3B, IFI35, IHH, IL4, IMMP2L, INA, IRAK1, IRF3, KLHL21, KRIT1, KRT80, LETMD1, LRP6, LYAR, LYZL4, MAN2A1, PLCG2, POLE, POLR2H, POR, PPP2R1A, PRKACA, RBCK1, RBM3, RLN2, RPL4, SERPINB2, SERPINH1, SGF29, SH2B3, SLC13A4, SLC1A3, SMIM14, SNX5, STX8, TACC3, TAX1BP1, TBK1, TEKT2, TENT4A, TRIP10, TSC22D3, UBE2M, WDR36, WEE1, ZAP70, ZNF503, ZNF506, ZNF671

Column: 1476-4598-12-70-S6.xlsx-c2_all_v3_1_symbols_7ARACNE_FAe-Unnamed_645
Genes (83): ACTR1B, AGO1, ANO8, ANXA2, BLMH, C1orf74, C7orf57, CACNA1G, CCDC198, CDC45, CDIPT, CENPQ, CENPW, CNIH3, COLEC12, COQ8A, CPS1, CYP3A4, DGKB, DGLUCY, DHRS9, DNAAF5, ELAC2, EPS8L3, ESYT3, FAM3C, FBXO22, FRYL, GZMA, H1-6, HACD1, HINT3, HLCS, HTT, IGFBP7, INHBB, KIF9, LCMT1, LMO2, MRPL32, MRPL44, NADSYN1, NAE1, NBPF11, NKX2-5, NOA1, PAX5, PLIN4, POLE, POU5F1, PPIE, PRKACB, PROX1, PRRG4, PSMC2, RACK1, ROCK1, SCG2, SEMA4C, SLC43A1, SLC49A4, SLC5A3, SLIT3, SMC5, SNN, SQLE, SRRM2, SWAP70, SYNJ1, TAF5, TCEA1, TEDC2, TMF1, TNFAIP8, TNFSF12-TNFSF13, TREML4, TTC19, TUBB3, TUBD1, UBL3, YAF2, ZKSCAN5, ZNF521

Column: 1476-4598-12-70-S6.xlsx-c2_all_v3_1_symbols_7ARACNE_FAe-Unnamed_646
Genes (82): ADAR, ALDH9A1, ARPC4, ARV1, ATP6V1E1, AXL, BCKDHA, BCL2L11, BTG1, CBLB, CDH2, CLSTN1, COQ9, CSPP1, CTSS, CYBC1, DARS1, DKK1, DLG4, EGFR, EIF2S2, ELOVL5, EPCAM, ERCC3, FBXO5, FGF14, FOXE1, GPX4, GUCY2D, GUSB, H1-2, H2BC15, HAX1, HEXIM1, HSP90B1, HSPD1, HTRA2, LCE1A, LEO1, MAD2L1, MAN1A2, MAOA, MLLT6, MPDU1, MRPL3, MTDH, MYC, NCOA1, NDN, NDUFB4, NEFL, NEUROG2, NUCB2, NUF2, OAZ2, OPN1SW, PCNX4, PFDN4, PJA1, PLXNB1, POLE3, PPP1R14B, PPP3CA, PRKACG, RBBP5, SFXN3, SLC25A16, SLC39A4, SMC2, SNX29, STK17B, TLL1, TRIB2, USP14, VDAC2, WDR36, WDR62, WNT5B, WRAP73, YIPF1, ZNF292, ZNF91

Column: 1476-4598-12-70-S6.xlsx-c2_all_v3_1_symbols_7ARACNE_FAe-Unnamed_647
Genes (82): ALDH1A1, ATAD2, ATOSA, BCL2, BDKRB1, C4B, CALHM3, CCT8, CDT1, CLC, CLK4, CLSTN2, CPSF1, CRIPT, CSNK1G2, CUL3, DNAI4, DOCK6, DPAGT1, EEIG2, EIF3A, F11, FADS1, FAIM, FANCE, FCF1, GCFC2, GEM, GSK3B, GUCY1B1, HDGF, IDS, IFNGR2, INA, ISYNA1, KDM1A, LBH, MAK16, MIB1, MLST8, MRPS25, MYRIP, NAA15, NSMCE3, NUCKS1, OPLAH, PCBP1, PEG3, PEX12, PLEKHA5, PRKAG1, PRKAR1A, PRPSAP2, PTP4A2, RBM25, REEP1, RGCC, RIPK3, RNASEH2A, SENP2, SHISA9, SLC26A4, SLC46A3, SLC67A1, SMURF2, SOAT1, SRP54, SRPRB, TAF2, TFCP2L1, TMEM120B, TMEM213, TNFAIP2, TUBG1, TXNIP, TYK2, USP1, USP43, VPS35, WIF1, WNT6, ZFP36L1

Column: 1476-4598-12-70-S6.xlsx-c2_all_v3_1_symbols_7ARACNE_FAe-Unnamed_648
Genes (83): ADIPOQ, AGO1, AGO3, ALX4, ANP32E, ANXA1, AP4B1, BDKRB2, BNIP3L, BOLA2, C10orf95, CDC27, CDCA8, CFL2, CRADD, CXCL8, DDX3X, DYNLL2, EDF1, ERCC4, FAM81A, FAS, FGFBP3, FTO, GALM, GLP2R, H2AX, HACD3, IDS, ITM2C, JUND, LCOR, LDLRAP1, MAP1LC3B, MAPK8, MATN2, MORC2, MUC6, MYO1H, NAV1, NAV2, NOS1, NRG1, NRK, PCMTD2, PGK1, PRKAR1B, PRKG2, PTN, PTS, QPRT, RAD51AP1, RBM22, RBM7, RCBTB1, RGS1, RNF25, RNF7, RPP40, RPS23, SCHIP1, SERPINH1, SF3A3, SIMC1, SLC25A40, SNAPC1, SOCS2, SPATS1, STK24, SUN1, SYNGR1, TAF5, TFPI2, THAP2, TMEM59, TNFAIP1, TRIM24, TRIM32, TRIM45, TTI1, WSB1, YAP1, ZNF304

Column: 1476-4598-12-70-S6.xlsx-c2_all_v3_1_symbols_7ARACNE_FAe-Unnamed_649
Genes (82): AJUBA, ARHGAP20, ARHGAP28, ARHGEF2, ATP2A2, AUTS2, BAG3, BMERB1, CABLES2, CACHD1, CACNB3, CAPZA2, CCDC88A, CDYL, CENPF, CENPV, CEP350, CLCN4, CMTR1, CRACR2B, CSTB, CUL5, CYP4F2, DLL1, DRC3, DYNC1H1, ETF1, FARSB, FOXG1, GALNT7, GLIS1, GOLGA4, GPX1, HLTF, HSPD1, KDM6A, KDSR, KRT83, LACRT, LIG3, LPAR1, LPXN, LRRFIP2, MANEA, MARK3, MFHAS1, MOB1B, MPV17L, NKTR, NT5C2, PEX6, PGAM1, PHB1, PIGA, PKD2, PPT2, PQBP1, PRKAR2A, PTK2, RAB2A, RASGRP4, RECK, RPS27A, SAA1, SGPL1, SLC10A3, SLC15A1, SLC27A5, SLC7A7, SMC4, STK32B, TBX2, TEX30, TMEM201, TMEM97, TOM1L2, TWF2, VSX2, WDR89, WNT6, WWOX, ZNF445

Column: 1476-4598-12-70-S6.xlsx-c2_all_v3_1_symbols_7ARACNE_FAe-Unnamed_650
Genes (81): ACKR3, ADAMTS12, ANP32B, AP4B1, ASS1, ATP10D, CALU, CCP110, CD2AP, CDC20, CDC6, CLEC2B, COL17A1, COX8A, CRYBA2, CRYBG3, CTNNB1, CTSF, CTSS, DDX41, DEFB131A, DRAP1, DRD5, DUSP1, EGR1, EML4, FBXO21, GART, HIKESHI, JADE1, KCNV1, LDHD, MAOA, MIEF2, MRPL40, NAIP, NEFM, NFYB, NIBAN1, NMI, NOAZFP, NPTX1, NUP205, ORC3, PDXDC1, PEG3, PFKFB3, PIGT, PLCL1, PON3, PPDPF, PRKAR2B, PRKCA, PROM1, PROM2, PTPN13, PTPRF, RCN1, RFC2, RIC1, RIOK2, RPL18, SCG2, SCT, SERBP1, SLC22A23, SLC9A2, SMIM7, SPA17, SRSF1, SYNE3, TTPA, TXNDC17, UBA5, UFM1, VCL, VKORC1, YTHDC1, ZBTB48, ZEB2, ZNF394

Column: 1476-4598-12-70-S6.xlsx-c2_all_v3_1_symbols_7ARACNE_FAe-Unnamed_651
Genes (78): AFAP1L2, AKAP9, AP3S1, AQP8, ARHGAP1, ASH1L, ASTN1, BAG2, BCHE, BNIP2, C11orf21, C21orf91, CBLL1, CCDC47, CCNG2, CDC50A, CDH15, CIMIP2B, CLCA1, COL4A6, CSK, CSNK1G3, DIAPH2, DLST, DUSP10, ECHS1, ELP5, FBXO5, FXYD1, GJC3, GNB3, HPSE, HSPH1, INPP4B, IRX2, ISOC1, KLC1, KPNA3, LDLRAD3, LRRC8C, MAPK4, MED1, MIER3, MND1, MSH6, NBR1, NDUFB4, NEDD8, NPDC1, OCIAD2, PGF, PGM5, PLK4, POLR3H, PRKCA, PRP4K, PSTPIP2, RUSC1, SCN11A, SCTR, SLC16A13, SLC33A2, SMARCD1, SMG1, SMOX, SRD5A2, SUZ12, TBC1D10B, TMEM106A, TRAP1, TTC7A, UCK1, VASN, YBX1, YES1, YWHAQ, ZNF280D, ZZEF1

Column: 1476-4598-12-70-S6.xlsx-c2_all_v3_1_symbols_7ARACNE_FAe-Unnamed_652
Genes (80): ACAT2, AFAP1L2, ATP5MC2, B3GAT3, BCL2L2, BRCA2, C2CD4A, CAPRIN1, CCL5, CPT1A, CYB561, DDR1, DTD1, DYNLT3, FBF1, FTSJ1, FUT6, GRK6, HMG20A, HOXA2, HS1BP3, IFI27L1, ISM2, KRTAP1-5, KRTAP5-10, LAGE3, LIPE, LRRFIP1, MAK, MAPK10, MBTD1, MILR1, MRPL12, MRPL50, MRPS7, MST1, MTF1, NCAM1, NFAT5, NINJ2, NUP205, OGG1, POFUT2, PRDX6, PRKCB, PRR11, RAB8A, RAB8B, RASA1, RBP4, RBPJ, RIMS2, RNF170, RNF220, RNF38, RPN2, RUNDC1, SAMTOR, SCNN1B, SEH1L, SEMA6D, SERPINI1, SKA3, SLC5A10, SLCO2A1, SMC1A, SNX1, SRI, STRBP, SUSD3, TM7SF3, TMT1A, TRPC4AP, TSC22D1, TUBB2A, USP2, VIM, WDR5, WFIKKN2, ZZZ3

Column: 1476-4598-12-70-S6.xlsx-c2_all_v3_1_symbols_7ARACNE_FAe-Unnamed_653
Genes (81): ADGRE2, AGL, AMPD2, ANKRD13C, ANKRD26, ARHGAP11A, ARHGEF9, ARID1B, BAIAP2L1, BCKDK, BST2, C1QBP, CA4, CAPN2, CASP1, CCAR1, CCDC102A, CCL16, CSE1L, DECR1, DLC1, FAM216A, FCER1G, FOLH1, GARIN5A, GPRC5A, H2AX, H3C2, HCST, HK2, HOXA7, HOXB1, HSD17B6, IDE, IFI16, JUNB, KCNJ12, KIF2A, KRT17, KTI12, LRP10, METTL9, MRGPRX1, MYO9A, NCALD, NEDD4, NLGN2, NME2, NME5, NUCLEOLIN, OGT, OR1G1, PCGF5, PHLDB2, PHTF1, PIN1, PLK1, PRKAA1, PRKCD, PRKRA, PTGER3, RALGPS2, RBM12, RDX, RSRC2, SCD, SH3GL2, SIRPA, SORCS1, SORCS3, SYNJ2, TGFB2, THBS3, TNFAIP3, TSPAN15, U2AF2, UBE2K, UBN1, UTP20, WBP1, ZNF142

Column: 1476-4598-12-70-S6.xlsx-c2_all_v3_1_symbols_7ARACNE_FAe-Unnamed_654
Genes (78): ADAM22, ALDH3B1, ARL2BP, ARMC8, ARSI, ART3, ATP11B, ATP6V0C, BBIP1, C10orf88, CASZ1, CCL19, CCNY, COL4A2, CSTB, CXCR4, CYP1A1, CYP4F2, DIO1, DNAJB4, DUSP4, ECHDC1, EEPD1, EZH2, FA2H, FYN, GIP, GPC6, GPRIN3, GPSM1, GRAMD4, H2AX, HMGN2, HNRNPA1, IER5, LANCL1, LIG3, LIMS1, MAP2K1, MAPRE1, MIB2, MINDY1, MRPL34, NAV2, NEUROG1, NTRK2, NUDT5, OSBPL7, OXSR1, PBRM1, PDE4B, PKIA, PLAU, PRKCE, PSMD8, RBKS, RBM10, RBM14, RNF187, RRP12, SARM1, SELPLG, SENP6, SHC1, SLC11A2, SLC30A7, SLC6A8, SMIM3, SPSB1, SSUH2, TAP1, TBCE, TM2D1, TTLL12, USP13, VPS13A, YWHAH, ZBTB16

Column: 1476-4598-12-70-S6.xlsx-c2_all_v3_1_symbols_7ARACNE_FAe-Unnamed_655
Genes (80): ADAMTS6, ANGPT1, CCDC43, CCL20, CCT4, CD52, CD55, CDC25C, CEACAM1, CEP104, CFAP206, CGRRF1, CLTA, COL12A1, CRYM, CXCL8, CYLD, ELOVL2, ENAH, ESCO2, FADS1, FADS3, FHL1, FOXN1, GMCL1, GNB2, GPR6, GTF2H1, H2AC25, HLA-E, HOMEZ, HYAL3, IMP3, KIF1C, KIFAP3, KLF5, KLHL24, KLHL35, LAMA2, LPAR3, MAPK14, MATR3, MCM4, METAP2, MGME1, MIER3, MVP, NAGA, NOP14, NUAK1, NUB1, OGFRL1, PBX1, PDP1, PELI2, PHB2, PHPT1, PLK1, PRKCG, PRSS23, PTPRE, RCC1L, RPS6, SOCS2, SP1, SRGAP1, SRPK1, SSBP4, STK24, TCF7L2, TGDS, THAP5, TLNRD1, TRIM16, UBE2A, UBXN8, VPS35, YAE1, ZBTB2, ZNF276

Column: 1476-4598-12-70-S6.xlsx-c2_all_v3_1_symbols_7ARACNE_FAe-Unnamed_656
Genes (81): ADM, ANKRD13B, ANXA6, ATP6V0D1, AUTS2, B9D1, BMI1, C1orf116, CCL21, CDC7, CDT1, CMAS, CREB3L3, CXCR4, CYC1, DLC1, DPH3, EIF3M, FARSB, FGFR1OP2, FOXL1, FOXO3, GABBR2, GALR1, GDF11, GLCCI1, GNRH1, GPC5, GPN3, HS3ST3B1, HSPB1, IL17RD, ITPK1, KIFC3, KLHDC10, LDLRAD3, LTA, MCM3AP, MLLT3, MRPL19, MSRB3, NCBP1, NPAS2, NT5C2, NUP35, OCA2, ORAI3, OTUB1, PAX8, PHF21A, POLR2L, PPL, PRKCH, RANBP2, RB1CC1, RET, RNF44, RPN1, RS1, RTL8C, RTN1, RUFY3, SEC31B, SELENOP, SERPINE1, SERPINF1, SF3A2, SIGIRR, SLC4A9, SMARCA5, SRD5A1, SSBP1, STK17B, TAOK3, TBC1D12, TBCCD1, TFR2, TTF2, VAMP8, ZMYM2, ZNF75A

Column: 1476-4598-12-70-S6.xlsx-c2_all_v3_1_symbols_7ARACNE_FAe-Unnamed_657
Genes (77): AGPAT5, ANAPC1, APOD, ATF6, BBS7, BCL11B, BLOC1S6, CACNG3, CBR4, CCL25, CD46, CDYL2, CFAP263, CHCHD4, CIDEC, CNBP, CSAG3, CTDSPL2, CYSRT1, DHRS3, DHX33, DMXL2, DYRK3, EPS8L2, GAA, GFPT1, GINS1, GOLT1B, GRIK1, HINT3, INPP5K, ITGB3BP, ITPRID2, KNOP1, LRP10, LTBP3, ME1, MT1A, NHS, NKX3-1, NME1, NPTX2, ODC1, PEA15, PGAP1, PRKCQ, PSMB4, PUM2, RAD51AP1, RASA4, RCC2, RPL17, SERPING1, SKA1, SLC25A1, SLC26A4, SLC4A7, SMURF1, SPRYD4, SPSB1, ST6GALNAC3, STT3B, SUB1, TBXAS1, TELO2, THBS1, TMBIM4, TMEM71, TSC22D1, UNC5B, USP3, UTP15, WWP1, ZNF267, ZNF318, ZNF627, ZRANB3

Column: 1476-4598-12-70-S6.xlsx-c2_all_v3_1_symbols_7ARACNE_FAe-Unnamed_658
Genes (81): ABHD14A, ABHD17C, AGTR1, ALDOA, ALG8, ANAPC13, APOBEC1, ATP8B2, BCL6, BLCAP, BLZF1, BNIP1, BTG2, BTNL3, CD46, CDK2AP2, CFAP251, CHD1L, CNEP1R1, COQ10A, CXCL6, DGKA, DHRS3, DOK4, DPT, DUSP5, EEA1, EIF4E2, EIF4H, FAM131B, GDNF, GPR146, HAND2, HOXD4, ICAM4, IL6ST, ITGA7, KCNIP1, LAMC1, LGALS12, LPAR4, LRP8, LY75, MAPK1, MED17, MGA, MYDGF, NAA38, NEK2, NPC2, NRGN, NSMCE2, NUP62, PDK2, PDZK1IP1, PLA2G7, PLEKHB2, PRAM1, PRKAR2B, PTX3, PURA, RAB31, RAD51AP1, RBP7, RNF187, SLAIN1, SLC48A1, SLFN13, SMARCA1, SNX4, SRSF9, STK24, SYNGR3, TBP, TGIF2LX, TMEM184A, TNPO1, UGCG, USO1, XIAP, ZPBP2

Column: 1476-4598-12-70-S6.xlsx-c2_all_v3_1_symbols_7ARACNE_FAe-Unnamed_659
Genes (80): ACAD11, AHNAK, AHRR, ARID3B, ATAD2B, ATP2B1, BEX4, BRIX1, C10orf67, CALU, CDC20B, CEBPB, CIBAR1, CLDN9, COPS6, CSF3, CXCL11, DENND6A, DGCR6, DNAJB4, EPHB2, ETF1, FANCC, FNBP1, FZD10, G0S2, GNPNAT1, HECTD1, IFNAR1, IKZF1, IRX5, ITGA8, KCNA6, KCTD15, KDSR, KPNA4, KRT7, LRP12, LSM4, MAN1C1, MAPK3, MCM3, METTL1, MFAP3, MIIP, MIS18BP1, NCOA3, NDEL1, PAICS, PCYOX1, PNN, PPP1R10, PRPF38A, PRSS23, PSME4, PTK2, RAB9A, RIMS4, RPS12, RUNX2, SAC3D1, SFRP1, SH2D5, SLC22A23, SLC7A6, SLCO4A1, SMURF2, SOCS6, STXBP1, SUPT20H, TENT4B, TLCD3A, UGDH, ZMYM2, ZMYND15, ZNF114, ZNF345, ZNF786, ZNF878, ZSCAN5A

Column: 1476-4598-12-70-S6.xlsx-c2_all_v3_1_symbols_7ARACNE_FAe-Unnamed_660
Genes (78): ABO, ACTG1, ARID1A, ASB15, ASIC2, C1QL3, CALHM2, CAPN15, CD2AP, CDC6, CDCP1, CDKL3, CES2, CLPS, CLU, COLEC12, CXCL5, DDX17, DDX5, DUS3L, ECHDC2, EGR2, EIF2S3, EIF4E, ELL2, EVA1C, EXOSC7, FAM120AOS, FCER1G, FKBP15, FRAT1, FYB1, GABARAP, GALC, GAMT, GCNT1, GNG12, GPR107, GRB2, GTF2F1, HPS6, IDH1, IFFO1, IL2RG, INHBE, ITGA6, JUNB, KIN, LMO2, MAP2K5, MLX, MTPN, NUDCD3, PAGE2, RCN2, RHOU, RNF103, RPL13A, RPL38, RRP8, SEC61B, SGK1, SLC4A1, SMC2, SMC3, SORT1, SPOPL, SRPRA, SRR, TM7SF2, TNFRSF12A, VPS29, YWHAE, ZBTB16, ZC3HAV1, ZNF263, ZNF580, ZWINT

Column: 1476-4598-12-70-S6.xlsx-c2_all_v3_1_symbols_7ARACNE_FAe-Unnamed_661
Genes (79): ACP3, ACTR3B, ADARB1, ADCY4, ADGRG6, ADRM1, AGFG2, CAMKK2, CDC25B, CDC42SE2, CDK16, CERS3, CLDN12, CNTD1, DDX52, DHTKD1, DKK3, EEF1G, ELK4, FAM204A, FOXA1, GAS2L1, GFM1, GTF2F1, HIRIP3, HJURP, HOXB8, KLC2, KLK10, MAN2B1, MAP3K20, MAPK7, MFSD6L, MKRN1, MLANA, MN1, MOCOS, MRPL16, MYCN, MYO9A, NFE2L2, NOP16, PCDH7, PCSK6, PHAF1, PHF21A, PIK3CA, PIK3R3, PIWIL2, PNO1, PSMG1, RAD51C, RAPGEF3, ROR1, RPL35A, RSRP1, SAP30L, SLC25A36, SLC31A1, SLC35A4, SORCS1, SP140L, SRRM2, SRSF1, STAT6, SUB1, TADA3, TCL1A, TES, TLR4, TMT1B, TRIM38, TUBB2B, TUFM, ULK2, URB1, XCL1, ZNF174, ZNF703

Column: 1476-4598-12-70-S6.xlsx-c2_all_v3_1_symbols_7ARACNE_FAe-Unnamed_662
Genes (78): ABR, ADAT1, ANXA7, APEX2, ASNS, CACNA2D1, CAMK2B, CAV1, CAVIN1, CDC16, CFAP43, COMMD3, CXCL12, CYP2D6, DAD1, DMAC2L, DNM1L, DUSP18, ECE1, EIF5, FOXG1, GABRD, GMFG, GSTK1, HBP1, IL6, IPO4, ISG20L2, LBR, LIPE, LMF1, LRRC36, LSM10, MAP2K1, MBD4, MBNL2, MCM6, MED12, MTPN, MUC16, NPTX1, NREP, NTRK1, OSER1, PAFAH1B3, PDGFRA, PGAM1, PGP, PHF20L1, PIGG, PLA2G15, PPIC, PRKD1, PTP4A1, PTPN6, RAE1, RAP2A, RGPD2, RHEB, RHOF, RND2, SCNM1, SLC25A46, SLC47A1, SP140L, SPC25, TAP2, TEDC2, TET1, TMC5, TMEM131, TMEM68, TPGS2, TRAPPC10, TSPYL1, TTF2, TUBGCP3, ZNF852

Column: 1476-4598-12-70-S6.xlsx-c2_all_v3_1_symbols_7ARACNE_FAe-Unnamed_663
Genes (80): ADAM22, AK4, ALDH3B1, ANKRD20A1, ARL2BP, BORA, C4orf33, CAMK1G, CCNB1, CD300LG, CHST4, CLDN14, COL6A1, CREB3, CTPS1, CTSD, DOCK9, DUSP5, E2F1, EMP3, ENPP1, EPHX2, FAR1, FDFT1, FHL2, FPGS, FXR1, FZD6, FZD8, GART, GATA5, GCFC2, GOLM1, GOT1, H2AC12, HIF1AN, HOXC13, INTS7, IP6K1, IRAK1, ITPKB, KANSL1L, LIPH, LIX1L, MAGOHB, MAP2K2, MCM8, MFAP3, MTCH2, MYADM, NANP, NCAM1, NCKAP1L, NPFFR1, NUMB, NUSAP1, NVL, OSBPL2, PDCD2, PDK4, PFN1, PIP4P1, PLPP3, PTPRG, PUS1, RORA, SIPA1, SLC12A2, SLC16A6, SNTB1, SON, TCERG1, TCF3, TPP2, TRMT6, UBE3C, VAMP3, WDR72, YES1, ZKSCAN8

Column: 1476-4598-12-70-S6.xlsx-c2_all_v3_1_symbols_7ARACNE_FAe-Unnamed_664
Genes (79): AASDHPPT, ABCC10, ADA, ADAM11, ADAMTS18, ADCY6, ADRB3, ASPA, ATP11B, BCO1, BOC, CASC3, CCNA2, CCNF, CETN2, CLEC4M, CPSF4, CSTA, CXCR5, DAP, DDX18, DNAJC11, DPAGT1, ERN1, FAS, FUT3, GGACT, GMEB2, HHAT, HIPK3, HMGB1, IL24, KCTD5, KL, LCT, LENG8, LTB4R2, MCM4, MMP16, NDOR1, NHS, NHSL1, OARD1, OCEL1, OR2B11, OSBPL11, PCP4L1, PDPK1, PKM, POLR2J2, PPP6C, PVALB, RAD17, RAD50, RAPGEF6, RARA, RHOG, ROPN1L, RPL23A, RPL27A, S100A6, SEPHS2, SERP1, SETDB1, SFR1, SIDT2, SLC17A7, SOWAHC, SPA17, SPARCL1, SPIN2A, TIMM23B, TNS1, TSPAN8, UTRN, VPS29, VSTM2L, ZMPSTE24, ZNF628

Column: 1476-4598-12-70-S6.xlsx-c2_all_v3_1_symbols_7ARACNE_FAe-Unnamed_665
Genes (77): ACYP1, ADAMTS5, ADARB2, ADGRL1, ADGRL2, AFF2, AHNAK2, AP3S1, AREG, ARHGAP23, ATAD2B, BBX, BCAT1, C3AR1, CALM3, CCL28, CENPL, CHPF2, DDR1, DET1, DUSP19, ETV3, FLT3, GAN, GHITM, GTF2H2, HELLS, HERC1, HMGCR, HPGD, IFITM10, KCNC4, KDM2B, KIAA1958, KMT5B, LSM4, MAP3K14, MAPK6, MFF, MID1, MOAP1, MOSPD2, MPC1, NAA20, OCSTAMP, OGT, PAK1, PAX6, PCDH1, PIERCE1, PLAC8, PSMD7, PYCARD, RCOR1, RGS18, RIPPLY3, RNASEH2B, RNF14, RPIA, RPS6KA2, RPS6KB1, RSL1D1, SLC30A4, SLC35E2B, SPATA7, SRD5A2, SUMO4, TCP1, THAP7, TMEM45A, TNFRSF9, TRIM13, TXNL1, UBP1, UFD1, UXT, ZNF436

Column: 1476-4598-12-70-S6.xlsx-c2_all_v3_1_symbols_7ARACNE_FAe-Unnamed_666
Genes (78): ABHD12, ACTB, ALCAM, ALYREF, APEX1, ARL6IP4, ARPP21, B4GALT6, BLTP3A, CAPN3, CCDC83, CD2AP, CENPU, CERS6, CKS1B, CMIP, CNIH1, COMT, CUTC, DTYMK, ECE1, EIF4E, FOXM1, FOXRED2, FTHL17, GAB2, GRK3, GTPBP6, HLA-E, HSD17B7, IGSF21, IL17RD, IL6R, ITSN1, LRFN3, MED24, MLLT10, MPI, MTSS2, MYADM, NAV1, NCOR2, NEK10, NOLC1, NPM1, NTRK3, NUDT7, OR2S2, PCSK4, PDCD1, PDIA6, PI4K2A, PKN2, PNPO, POLH, PRMT6, PTPRN2, RAD1, RASGRF2, RPL10, RPS12, SF3B2, SH3BP5, SQSTM1, SRSF7, STK38L, TCF4, TCN1, TFRC, THBS2, TPK1, TRIM16, TTPAL, TXLNA, UBA3, WNT6, XIAP, ZNF468

Column: 1476-4598-12-70-S6.xlsx-c2_all_v3_1_symbols_7ARACNE_FAe-Unnamed_667
Genes (80): ABCA12, ABHD2, ACTN3, ADORA3, AJUBA, AMPD3, ANP32E, APLP1, ATP1B2, BOD1, CACNA2D3, CCDC85B, CCDC88C, CCDC93, CCND1, CDC20, CDK1, CR1L, CREG1, CSF3R, CTNND1, DBF4B, DCBLD1, DKK1, DLX3, EGFR, ENC1, FANCM, FIBP, GAD2, GOLIM4, GPRASP2, GTF2H2, HAUS2, HNRNPC, ICMT, IFT56, IQGAP1, KLHL36, KRR1, MECOM, MIS18A, MTRF1L, NCAN, NDUFV1, NMUR2, NTN3, OTUD4, P2RY12, PALLD, PCSK9, PLEK, PLK4, POLDIP3, POTEE, PRAMEF12, PRCP, PTPRZ1, RAN, RAPGEF4, RBM4B, RCC1, RPS27L, RRM1, RRP36, SAP18, SCAI, SH3RF1, SKP1, SMCR8, SP100, STX12, TECTA, TMEM106B, TNFAIP6, TWF1, UBQLN1, UCK2, VAPA, WFIKKN2

Column: 1476-4598-12-70-S6.xlsx-c2_all_v3_1_symbols_7ARACNE_FAe-Unnamed_668
Genes (77): ADK, ADPRM, APTX, ATL2, BLVRB, BTBD7, C18orf32, CAT, CEP112, CEP85, CLCA4, COIL, CPNE2, CTCF, DPF2, EEF1G, EIF1B, ELMOD3, FAIM2, FBXO21, FBXO3, FMR1, FUZ, FZD8, HACD3, HES1, HK2, HSPD1, IL11RA, IMMT, IQGAP3, ITPA, LAMC2, LEPROTL1, LRFN5, LYZ, MAGEH1, MELK, MYL9, PAFAH1B1, PAXIP1, PGM3, PHF20L1, PHYH, PIEZO1, PIGR, PIK3IP1, PIM2, PIP5K1C, PLAA, PLEKHG2, PML, POLE4, PRKAB2, PYY, RAB7A, RBM24, SERPINA11, SETD1A, SKP2, SMG5, SRSF7, STS, TAC3, TBC1D17, TBX5, TNK1, TOLLIP, TOR3A, TPD52L1, TUBGCP3, UNC13D, USP44, VGLL3, WWTR1, XAF1, ZCCHC14

Column: 1476-4598-12-70-S6.xlsx-c2_all_v3_1_symbols_7ARACNE_FAe-Unnamed_669
Genes (77): ACAP2, ACKR3, ADCY9, ADGRA2, ANKFN1, ARL9, C11orf86, CCNB2, CD5, CD52, CPA3, CTBS, DNAJB4, DOP1B, DROSHA, EPM2A, F2RL1, FAN1, FGF13, GABARAPL2, GRIN3A, GRK4, GRP, GSE1, H1-2, H2BC12, HAPSTR1, HMGXB4, HNRNPUL1, IER3, KHDRBS1, KIAA1586, KIF1B, KRT9, LDHA, LIPH, LSM4, MC1R, MCM4, MEIG1, MFAP5, MYD88, MYO10, NFATC3, NPAS3, NPM1, NUDCD1, PFKFB2, PGLYRP1, PHOX2A, PLAAT3, PLD1, PLEKHA5, PRKCH, PRODH, RAC2, RAD1, RPS24, RTL10, SEMA4A, SEPTIN4, SH3BGRL3, SLC2A4, SLC46A3, SMARCD1, SSB, TBC1D14, TBR1, TEAD2, TEPSIN, TTLL5, UBE2F, UBE2J1, UBE2N, WDR77, ZNF296, ZNF317

Column: 1476-4598-12-70-S6.xlsx-c2_all_v3_1_symbols_7ARACNE_FAe-Unnamed_670
Genes (73): ABHD15, ACE2, ADAM2, AGPS, AIF1, AP3S1, ARCN1, ASCC3, BNIP3, C18orf54, C2CD5, CBLN3, CDCA2, CFAP276, CIAO3, CMSS1, COTL1, CYSLTR2, DZIP3, FANCB, FCN1, FERRY3, GINS1, GLA, GYPE, H1-5, HIVEP2, HSDL2, IPO9, IQGAP1, JAKMIP3, KDELR3, KIF11, KMT2C, L1CAM, LILRB4, LYSET, MAD2L2, MARCKS, MCM4, MSH6, NME2, NOAZFP, NOG, OPN3, PCK2, PDE4DIP, PIAS1, PLCG1, PNO1, PPT1, QTMAN, RNF141, RNPEP, RRAGA, SEC11A, SEMA6D, SERPING1, SIPA1L2, SLC33A1, SLC35G1, SPICE1, STRBP, STYXL1, SUSD6, TF, TRIM24, TSPAN3, URI1, UTS2R, YDJC, ZBTB38, ZNF226

Column: 1476-4598-12-70-S6.xlsx-c2_all_v3_1_symbols_7ARACNE_FAe-Unnamed_671
Genes (76): ACAD8, ACSL4, ACSS2, ATP6V0D2, BCAP29, BMP7, BORA, BTG4, CDK14, CHD3, CNOT11, CORO1A, CTSF, DAPK3, DCAF4L2, DMXL2, DST, DUSP5, EME2, FLNA, FMR1NB, FOXA3, GFI1, HACD3, HMG20A, HNRNPDL, HNRNPU, HS6ST3, IL1RAPL2, INIP, JUN, MBD2, MCMBP, MEF2C, METTL26, MFAP5, MSRB1, MTF2, MYO10, NGLY1, NR3C1, NRCAM, ORC1, PSME3, PURB, RAB28, REN, REV3L, RNF103, RNF220, SCGB1D2, SEPTIN11, SGPP1, SIVA1, SLC25A30, SMG7, SPARC, TAF1A, TAF4B, TFIP11, TMC6, TMEM175, TOP1, TP53BP2, TPI1, TPP1, TRA2B, TRPC7, U2AF2, WDR46, WWC1, XIAP, XPR1, ZBTB8A, ZGPAT, ZMPSTE24

Column: 1476-4598-12-70-S6.xlsx-c2_all_v3_1_symbols_7ARACNE_FAe-Unnamed_672
Genes (76): ABHD18, APAF1, BAZ1B, BTBD3, CDC45, CDC50A, CHI3L1, CKS1B, CRMP1, CXCL16, CYBB, DEPDC7, DUSP7, EIF5A2, ELAPOR1, EPHA10, EPX, FANCG, FBXW9, GINS3, GLRA3, GPD2, H1-2, HP, HSPA9, IFIH1, LAD1, LAPTM5, MAST1, MEA1, NAT1, NEK6, NUP37, OLFML2A, PCTP, PDPK1, PLS1, PMVK, PPP1R10, PRDM4, PRIM1, PSG4, PSMD10, PSMD12, PTAFR, PTTG1IP, RAB31, RBKS, RCC2, RIF1, RPS19BP1, SCG3, SCIN, SEC24D, SEMA4A, SERP1, SLC12A7, SLC17A5, SLC25A32, SPATA24, STAM2, SUCLG2, SYNPO, TCF12, TFF1, THRSP, TMEM132A, TRIM22, TSPYL5, UTP3, YTHDC1, ZFP30, ZMYM4, ZNF205, ZNF280B, ZNF703

Column: 1476-4598-12-70-S6.xlsx-c2_all_v3_1_symbols_7ARACNE_FAe-Unnamed_673
Genes (76): ACSL5, ACTR5, ADAT2, AGGF1, AIF1L, APLP2, CEBPZ, CFAP61, CIMIP2A, CIRBP, CMTM2, CSE1L, CXXC5, DNAAF5, EIF3J, EIF4E3, FOXB1, GDF3, GMPR2, GNPDA1, H2AC14, HACD2, HDAC9, HPDL, HSPA9, KCNH6, KDM5A, KRT2, KRT72, KTI12, LANCL1, LHFPL6, LURAP1L, MATN4, MIS18A, MYO7A, NCAPD2, NDRG1, NIPAL4, NNT, NUP205, OSTM1, PAMR1, PDGFA, PIGK, PSPH, PTCH1, PTPRG, RAP2A, RASSF5, RBMS1, RFTN2, RNF149, RXRB, SERBP1, SERTAD4, SFXN1, SH2D3C, SHMT2, SLC49A4, SMAD3, SMARCB1, SMARCD3, SOS1, SPATA2L, THAP2, THRAP3, TIMM10, TMLHE, TRMT13, TRPC6, TTC39B, UIMC1, XXYLT1, ZNF200, ZNF518A

Column: 1476-4598-12-70-S6.xlsx-c2_all_v3_1_symbols_7ARACNE_FAe-Unnamed_674
Genes (76): ABL1, ADRA1D, AGR3, ALOX5, ARPC3, ATG13, ATP10B, ATP5MF, ATXN2L, AURKA, CENPN, CHD9, CHTOP, CNIH1, COL14A1, CSNK2A1, DCHS2, DNAH2, ENSA, EXOSC7, FAM107A, FBXO16, FHIP1A, FIBP, FOXM1, GOLPH3, GRHL2, GTF2H2, GUCY1A2, HAS1, IL6, INF2, JAK3, JUNB, KRT20, KRT31, LAMB3, MAGOH, METTL15, MIB1, MIS18A, MLF2, NDUFAF3, NKX3-1, NOL4L, NOX1, NUAK1, NUDT21, NUMBL, OLFM1, PAPOLG, PDSS1, PRKAA1, PTGDR, PTX4, RGS9, RHOBTB1, RPS17, RPS19, RPS6KA4, SEC61B, SERF1B, SHOX2, SOS2, SP3, SPON2, TAS2R16, TIGD7, TMEM65, TOR1B, TOX3, TRIM38, TUBGCP2, ZBTB17, ZFHX3, ZFP62

Column: 1476-4598-12-70-S6.xlsx-c2_all_v3_1_symbols_7ARACNE_FAe-Unnamed_675
Genes (74): AIMP1, AKAP1, AMBRA1, ATG7, BTBD7, C1QTNF3, C9orf152, CACNG1, CCNH, CDKN2C, CFL1, CGAS, COL6A1, CWC27, DEF8, DHDDS, DYNC2LI1, ECH1, EPHX3, ERCC5, FAM131B, FBXL14, FYB2, GARRE1, GNL3, GPR179, GPR25, GPSM3, HTR7, IL1R1, INPP1, KATNAL2, KITLG, LRRC14, MCM6, MR1, NME1, NSA2, NUP43, OMD, OR51I1, OSMR, PAICS, PIK3CD, PLA1A, PNMT, PSMD14, PTGER1, RFX5, SDC4, SERHL2, SLC16A7, SLC30A5, SLF2, SMYD3, SPAST, SPTLC2, SST, SUPV3L1, TBXAS1, TFPI, TK2, TMEM170A, TMEM43, TNFRSF19, TRAP1, TRIP4, UBA1, UBE2Z, VAMP1, VCPKMT, VPS29, WDR43, ZSCAN32

Column: 1476-4598-12-70-S6.xlsx-c2_all_v3_1_symbols_7ARACNE_FAe-Unnamed_676
Genes (70): ACSF3, ADAM8, ADH1C, APOBEC3G, ARF6, ARHGAP1, B3GNT3, CA13, CENPA, CFAP20DC, CLEC11A, COPS8, DMPK, DOK5, ELAPOR1, GLT8D1, GNAS, GPC4, GTPBP1, HAP1, HAUS3, HCFC1, HIKESHI, HSD17B1, IFT57, IL10RB, KCNJ2, KLC3, KNTC1, LAMC2, LBR, MAN1A1, MGST1, MNT, MPO, MS4A14, MTHFD2, MTO1, NUCB2, OR8U8, PGP, PPA1, PPAT, PPP1R7, PRLHR, PTGER2, RAD51, RASGRP2, RNPS1, RPL15, RPS7, RRP12, S100A8, SCN4B, SERTAD4, SHISAL1, SLC19A2, SLC22A15, SRSF4, SSTR1, ST3GAL1, STXBP6, TNFAIP3, TRIM22, TSC22D1, TWF2, USP3, ZDHHC1, ZNF597, ZNF621

Column: 1476-4598-12-70-S6.xlsx-c2_all_v3_1_symbols_7ARACNE_FAe-Unnamed_677
Genes (76): ADO, ANP32E, ARIH1, AUTS2, BACE2, BCAR3, BCR, CAMK1, CD70, CDC42SE2, CENPQ, CKMT1B, CMC1, CRTC2, CUL5, DAPK2, DDHD1, DMRTA2, DPPA3, DTYMK, EAPP, EEF1B2, EID3, ELL, FBL, FZD7, GEN1, H4C5, HMGA2, KCNIP3, KIF2C, LHX5, MARK1, MEA1, METTL8, MMP2, MYO5A, NDUFB4, NDUFV2, NOC3L, NSMCE1, OPTN, PATJ, PFKFB3, PKNOX1, PLA2G15, PPL, PPP3CB, PRICKLE1, PRR5, PTGER3, RAD52, RBM22, RBM39, RIPK3, RPL31, RPS15, RRAGC, RUVBL1, SFN, SH3YL1, SHPK, SKA3, SNX22, SORL1, SP3, SSB, SSTR2, TMEM176A, TPPP3, TSPAN33, TTC33, VBP1, ZC3H14, ZNF451, ZNF470

Column: 1476-4598-12-70-S6.xlsx-c2_all_v3_1_symbols_7ARACNE_FAe-Unnamed_678
Genes (74): AFF3, ALDH9A1, ANO5, ATR, BAG6, BCAP29, BSDC1, C9orf152, CARHSP1, CDIPT, CFAP184, CIBAR1, CLDN14, CNKSR3, COP1, CTSL, DDX3X, DNAJC3, DNAL1, EGFL6, ERBB2, EXO1, EXOSC4, FAM13A, FAM3C, FIP1L1, GLRX3, GRIN3A, H2AC18, H2BC9, H4C6, HCFC1, HSF1, IGFBP5, IWS1, KIFC3, LGALS3BP, LOXL1, LY6E, MAN2C1, MBNL1, MCAM, MPLKIP, MRPL43, MTF1, NDC1, NR2F2, PABPC4, PROC, PTGER4, RAB37, RANBP1, RPL26, RPS5, SCN4A, SLC17A5, SLC25A5, SLC2A3, SLC7A6, SNRPA1, SNRPF, SOS1, SSTR3, STEAP3, SULT1A1, TBC1D8, TMBIM1, UBL4B, USP22, WAPL, WBP4, WDR43, WLS, ZNF654

Column: 1476-4598-12-70-S6.xlsx-c2_all_v3_1_symbols_7ARACNE_FAe-Unnamed_679
Genes (74): ACSM3, AIMP2, BOLA1, C2CD2, CAPN5, CCDC34, CDC42EP3, CDK17, CETN2, CRISP2, DCPH1, DDR2, DISP2, DNAJC24, ENOPH1, FASTK, FGF4, FKBP7, FRAT1, GLP1R, GRIN2A, H4C4, HS3ST3B1, ITPRID2, LARP6, MAP7, MAPK8IP2, MCAM, MCM5, MMACHC, MORF4L2, MT1X, MYO15B, NAE1, PDGFA, PENK, PIGT, PLPPR2, POLD3, PRC1, PSMA3, PTGFR, QTRT2, RAD23B, RASSF1, RNASEH1, RUVBL2, S100A8, SCT, SFXN1, SGF29, SLC12A6, SMARCC1, SMTNL2, SNX9, SP100, SPDYA, SRD5A1, SRSF4, SSB, SSTR4, ST6GALNAC5, STARD4, TK2, TMEM98, TRIML2, TSNAX, TUSC2, VAMP8, VAV3, VPS33B, WIPF3, WSB2, ZNF750

Column: 1476-4598-12-70-S6.xlsx-c2_all_v3_1_symbols_7ARACNE_FAe-Unnamed_680
Genes (75): ADGRA3, APOL2, BMERB1, BMI1, BZW2, CDC23, CNPY2, CORO2B, CRY2, CSNK1E, CXCR4, DDX39B, DENND2C, DMRT2, DNAJB14, DNAJC14, DNMT3B, DPYSL2, DSCAML1, EMP2, EOMES, EPRS1, GAGE12I, GFI1, GSTA4, HAUS3, HSD17B8, IFT56, ITGB3, KCTD1, LRRTM1, LTF, MED4, MEF2A, MICB, MMP7, MYO1G, NAP1L1, NBL1, NDUFA6, NOP14, OAF, OGT, PARD6B, PFN1, PIDD1, PIK3IP1, PIP4K2A, PLCH2, PLEKHF1, PPFIA4, PPIF, PTGES3, PTGIR, RAB5A, RPS26, SEMA4A, SLC11A2, SLC20A2, SLC22A23, SLC41A2, SLCO1C1, SP100, SPTBN2, SSTR5, SUMO3, TAMALIN, TEN1, TRAF5, TXNL1, UTP18, VAMP8, ZBTB9, ZFP36L1, ZNF385B

Column: 1476-4598-12-70-S6.xlsx-c2_all_v3_1_symbols_7ARACNE_FAe-Unnamed_681
Genes (74): ABCB6, ACTL6A, ADGRG2, AFAP1, AK4, ALDOC, ANKMY2, B3GALNT2, BBS12, BLTP3B, BLVRB, BRS3, BTG2, CCDC43, CDK1, CHCHD1, CLEC14A, COLGALT2, COPS9, CRIP2, CTSG, CYRIB, DDX1, DNAJB12, DNMT1, EFCAB11, EIF3G, ENPP7, EXO1, FKBP1A, FUT1, GJC3, GOLGA4, H2BC12, HOOK3, HPRT1, HSD11B2, KIF15, LENG9, LMO7, LRRC75A, MAP2K7, MDH1, MECP2, MED25, MLLT10, NPC2, P4HA1, PDZK1, PLA2G10, PRRC2B, PRRC2C, PTH, PTPRR, RAPGEF4, RIMBP3C, RTP4, SEMA5A, SKA3, SLC11A2, SLCO3A1, SP100, SPTLC1, SRC, STX6, SUPT4H1, TBL1Y, TRIM45, TSPAN12, TUT1, UGDH, USO1, XRCC6, ZNF451
